Source: Rummagene, which extracts columns of genes from supplementary tables. Genes are given as human symbols even where the study used another organism, and not in the table's order.

Genes (12): ALK, TYRO3, AXL, RET, SRC, MERTK, FLT3, MET, AKT1, KIT, KDR, DDR1
Column: jm7b01605.nxml--kinase_hit
Caption: inhibitory properties,16 was used as a positive control. Calculated IC50 values are shown in **Table 2**  IC50 Values (in μM) for 12a–d and BGB324 against a Selection of Recombinant Tyrosine KinasesAKTAurora AAXLaKITMERaMETSRCFLT3VEGFR2mTORRETTYRO3a

Paper: PMC5851644
